Source: Rummagene, which extracts columns of genes from supplementary tables. Genes are given as human symbols even where the study used another organism, and not in the table's order.

Genes (1964): KCNA1, SLC25A13, PDXK, GOT2, TMEM63B, FAM120C, ARHGAP39, CAMSAP1, TRIM32, TRAP1, NDUFA7, VPS18, VPS16, RAB3A, RPS15A, MAPRE3, MYO1D, SORCS2, HGS, RPL10, TAOK1, DGKZ, SLC17A7, MYL6, HAPLN3, GLUD1, SKP1, SH3GL2, DBN1, ATP1B2, PDPK1, RAPGEF2, STUB1, HSP90AA1, UBXN6, RPL38, COPA, LIMA1, DST, MINK1, ETFB, KCNAB2, CSNK1A1, USP5, GRIN2A, EXOC6, SPTBN2, GPSM1, APOOL, CCNY, RANGAP1, PDE1A, TLN2, ADD3, MYH10, VTI1A, GSTM2, NRCAM, SLK, PPP1R21, MAP4K4, EFHD2, PTPRZ1, ANK3, ABI2, GIT1, AP2S1, DZANK1, RPS18, SBF1, DLG2, JCAD, BCAN, PICALM, ADGRL3, LETM1, GAD1, IGSF8, PREB, AKR1A1, RAB8B, MYL12B, GRM2, UQCRC2, RHOT1, PRKAR1A, RPS27, PCBP2, RIMS1, HYCC2, PARK7, SEC14L2, PAM, ENO2, ATP13A1, RTN4RL2, CLIP3, FMNL1, VANGL2, TUBG1, ACOT7, MAL2, ATAD1, MYH14, INA, NDUFA12, FRY, ATP2B2, CAPN5, ARPC2, TOM1, AASDHPPT, CSPG5, RALGAPA1, ACSL3, DLG3, PAICS, SORBS1, GRIP1, DMTN, SSBP1, ESYT1, SFXN1, YWHAQ, KIF2B, RPH3A, MAPRE2, ARF5, SNAP91, ATP2A2, ITSN2, TUBB2B, ACADVL, SEPTIN4, AP3B1, DECR2, PPP3CA, SLC3A2, RPN2, ARPC4, GNA13, ROCK2, ACOT13, PACSIN3, VPS9D1, MARK2, NPTN, LGI3, SHANK1, NHSL2, GAS7, VCAN, SLC4A7, PKN1, PBXIP1, DNAJC11, FRMPD3, CDK5RAP3, DCTN1, AQP1, DYNC1LI2, GFRA2, LMTK3, GTPBP1, JAKMIP1, DPYSL4, GGA3, EXOC8, STK38L, PRPS1, PYGB, NEO1, DAB2IP, CFL2, PLP1, SRCIN1, FKBP15, LPCAT4, RAC1, WDR37, PRKCE, AGO1, PYM1, CMPK1, NCALD, EIF4G1, SLC25A22, TRIM2, ELMO1, ATXN10, RHOG, TUBA1B, PNPLA6, RPL14, DOCK2, PDIA3, CS, CKAP5, SERBP1, STRN4, SYT5, EIF4G3, LRRFIP1, CMC1, SCN2A, SDHB, HSP90B1, SLC4A4, ENO3, SYN2, BAG6, UQCRC1, GK, TPGS1, AUH, WASL, PPFIA3, TBC1D10B, STX1A, DDX3X, MOG, DMWD, NWD2, REEP2, HACD3, VPS41, PRKRA, ATP6V1E2, GPX4, MTX1, PPFIA4, HSPA1A, C1QTNF4, EPS8, ALDH7A1, AFG3L2, CDH2, RPS19, FUT8, ATP1A1, ARPC1A, HSDL1, SHISA7, LY6H, SEPTIN11, FAM107A, LIN7C, FGG, HAPLN1, ZFPL1, RTN4, SORBS2, DHRS7B, PRKDC, ARVCF, MAG, ATAT1, CACNG3, PYCR3, RASGRF2, ABCC8, GPI, BRSK1, INPP4A, SGSM1, STOM, NAV1, ERC2, DLGAP3, SLC27A1, MDGA2, GPHN, OMG, NTNG2, EIF4A2, SRPRB, ANKRD34B, UFL1, ACTR1A, GUCY1A2, NDRG1, COX4I1, MTDH, CTNNA1, CHCHD3, BSN, HOMER1, PAK1, DNAJA1, SCRN1, DSP, OLFM1, VDAC1, MAGI2, ATP1A3, RPS14, UQCRFS1, OGDH, TMEM163, SHANK3, VIM, RPL12, EHD1, TWF1, SLC1A3, EPX, AKAP12, SLC25A5, CDK5R1, CELF2, CAND2, ATP5MK, CA1, NFASC, SH3KBP1, ELAVL4, SNAP25, VCPIP1, FRS2, OGT, VTA1, ATP6V1B1, OLFM2, RPL19, OLFM3, RPS11, RIMBP2, EEF1D, HSPA2, GAS2L1, NCLN, PSD3, HSD17B12, RPL31, AP3S1, KIF5A, HNRNPK, GRIN1, PRICKLE1, TMED10, CAP2, CADM4, RPS13, GSN, LYSMD1, CSNK1D, KCNQ2, SLC8A2, PSMD2, DPYSL3, SYNM, ALG2, FABP3, ACAD8, MAPK1, PADI2, CRTAC1, PPL, CDKL5, PITPNM1, PSMC1, ENPP6, CLIP1, GJA1, KLC2, SFXN3, RPL30, PPIL1, MYH9, ITPR3, CYB5B, ZC2HC1A, TRAPPC3, CARMIL1, FAM171A1, PACSIN1, TOMM20, EVL, DNAJB4, B3GAT3, HSPA5, EIF2AK2, PA2G4, DCX, FAM81A, EPS15, PGM2L1, PCDHA4, CHRM1, DYNLRB1, PACSIN2, PLA2G4E, PTPRT, PRDX1, PEX3, PPP1CB, RTN1, STX4, MTARC2, YTHDF3, RARS1, PDIA6, CLTB, PRKCG, SFXN5, CCT6A, RAB3GAP1, MGLL, PLD2, ACAP2, SLC25A4, LAP3, HADH, HABP4, WNK2, ACTG1, SYNE1, PRKAR2B, CCT6B, RPL35A, CACNA2D3, RPN1, ACTN4, CAP1, SKIC3, CKMT1B, PLCD1, TUBA4A, CDK18, NRN1, BRK1, PTPRF, PDHX, CBR3, PTPN23, TIMM44, NRXN3, UBE3B, PYCR2, PLPBP, IMMT, RYR3, VPS45, CTNND1, DOCK10, H1-5, LMTK2, NDUFB3, GSTP1, CISD1, ELAVL3, HSPA6, VAMP3, RPS8, PGK1, SEC22B, TARS3, CAMKK2, GLIPR2, GRK6, RGS7, ATP4A, EPS15L1, CHCHD6, RAB14, SMPD3, CACNB3, CRYAB, RAB35, ACTN3, DHX29, ASAP1, MAP1B, RAB4B, ROGDI, PRRT2, APPL1, PPP1R9B, NDUFA5, GDAP1, TBCB, TRAF3, GNAI2, ACP1, ICAM5, YES1, YTHDF2, RGS9, NPEPPS, CAPRIN1, DDAH1, MAP1A, ARHGAP23, GPRIN3, TUBB, BSG, NHSL3, CAMKK1, GNG2, KPNB1, MACF1, OPA1, ITPKA, PLEKHA1, GPR158, DGKI, DSTN, SEPTIN5, GNB5, SHANK2, ZDHHC8, CHMP6, SNTA1, GABBR2, LMO7, CYBRD1, PLCG1, XPO1, GDI1, PAK5, RPL36, DLD, DMXL2, MFF, SLC6A1, UCHL1, RP2, HRAS, SNX3, GIPC1, SLC12A5, BCL2L13, CCDC88A, CNTNAP2, ATP8A2, SUCLA2, TRAPPC9, PPP2R1A, ACOT8, ACTR3, SACS, SEMA7A, MAP7D1, LDHA, DAAM1, PPIA, JUP, HNRNPM, RBX1, CTTNBP2, STX1B, EZR, RPL3, SNX12, ALDH5A1, HIBCH, MTX3, LIN7A, STX7, LRRC40, COX6B1, EMD, VAMP1, VPS35, AGAP2, GPC1, TDRKH, AP3D1, RAB3B, MTCH2, CNTNAP1, CLMN, ATP5MG, PDHB, LGI1, CIT, FLNA, MYO1B, TNR, UBC, CRACDL, KIAA0930, GNPAT, MIB2, CAPZA1, PPP2R5B, RTCB, IL1RAPL1, HNRNPA1, ADGRL1, EMC1, MAST3, ITSN1, CAPZA2, RPL13, PPP1CC, DNAJB12, STIP1, ERC1, RTN3, ATL1, ARHGAP35, SEC23A, TMEM214, CYRIA, CACNG8, DTNA, CD59, GABRA2, KIF5C, SNAP47, PFKM, RPL18A, TKT, APOE, NEFH, AHNAK, PCLO, SPTBN4, AGPAT5, AP2M1, HIP1R, ERLIN2, DLG1, PHB1, RPS16, SEPTIN8, NPM1, SDCBP, RAB11FIP2, CYRIB, SKIC2, WASF3, PFKL, PRDX5, VPS53, GNAS, CCSAP, IPO4, RPS5, PPP2R5E, MAP2K2, ECI2, PCDHGC5, RYR2, RAPGEF4, IDH3B, AHSA1, UNC13C, VPS11, IGLON5, FMR1, CMTM4, MFN2, EMC2, CEND1, ATP5PD, TOMM70, PCDHA11, HPCA, SYT2, RASA4, GLOD4, GAPDH, BRSK2, USP14, DLGAP1, PLEKHA7, EPRS1, MCU, MAP4K3, TSC2, PRDX6, TOMM40L, RAB3C, HAPLN4, YWHAZ, DAGLA, KIF20B, MARK4, AMER2, ATP6V1H, AHCYL1, RGS7BP, FIS1, CACNA2D2, DNAJC19, PRAF2, CAMK2G, ATP5PO, PLXNA3, RASA3, CSE1L, TCP11L1, PRR7, KCNA3, VGF, QKI, C3, HAPLN2, PRPH, TOLLIP, PDE2A, NDUFS7, PIP5K1C, ASIC1, CCDC22, RPS4X, SHISA6, WASF2, ATP5ME, ATP5F1B, PPM1H, CNTN1, RDH14, SRGAP3, NAPG, TBC1D17, MYH11, HSPA4L, RAB5C, ANXA5, VPS29, MDH1, FTH1, KGD4, FBXO6, SNX5, CCDC127, PRMT5, PABPC3, ANK2, MPP1, RPL7, ARHGAP33, BAG3, NDRG2, CCT5, ARHGEF2, RASAL2, UBE2N, DLAT, ITM2B, PHYHIP, SYT1, GOT1, CPT1A, EDARADD, SEPTIN6, PHB2, SCD5, PURB, DPP10, CYLD, PTN, BCAS3, DPYSL2, TENM4, ACSL1, HSD17B4, EIF2A, EPB41L2, MAPK3, MCCC2, NCKAP1, RPL27A, STK32C, HP1BP3, PLCL2, PRMT8, DOCK5, DAD1, NYAP1, ATP2B1, SEC13, ATP6V0A1, FLOT1, TNC, PRKACB, EIF3C, SEPTIN1, NCAN, AIFM3, DLGAP4, GOLGA7B, DCAKD, CORO1C, CRYZ, AFDN, SESTD1, ARHGAP1, ARFGAP2, CLIP2, LRRTM3, GRIA1, GNB4, DYNC1H1, DUSP3, ASTN1, RPS10, PAM16, CNTN2, ARC, MAP7D2, NINJ2, SLC1A2, TACC1, CNDP2, WNK1, BAG5, AP3M2, SST, SLC12A2, ENAH, MLEC, AK3, EIF4A3, PRDX2, RGS19, SCCPDH, SEPTIN9, PLXNA4, SLC25A18, ATP1A2, EMC10, ACTR1B, CHMP1A, CRMP1, PIP4K2B, ADGRB1, RALGAPB, RPLP2, RAB11B, CTNND2, PCMT1, EEF1A1, ATP2B4, ANXA6, TUBG2, SRI, GNA14, THEM6, KTN1, LRFN1, PLCB4, MOGS, RDX, HNRNPA0, GRIP2, LRRC7, RPLP0, MATN4, EPN2, FRYL, PPP3CB, RAB18, TAGLN3, RMDN3, KIF21A, GRIA4, RPS2, BTBD8, PSMD14, GNB3, PRRC2A, SYT11, KCNAB3, SPTBN1, SGIP1, DHRS4, NCKAP1L, VPS33A, COQ10B, LZTS2, RAB10, UNC13A, JPH4, PRKG2, EFR3B, NCAM1, EMC3, RAP1GDS1, NT5C1B, DOCK1, NDUFV2, BRI3BP, SCN2B, PDHA1, PITPNA, ABR, ARRB1, FGF2, C1QC, LIMCH1, PSD, NT5DC3, AP2B1, RAB6B, SCRIB, ATXN2, ABCB8, STXBP1, KIAA0408, WASF1, ATP1B1, AGAP1, RAP2B, CYC1, CRYM, RPL27, ATP5F1C, DBNL, PCDH10, CYTH1, ADD1, FSD1, DGKB, IARS1, USO1, VPS8, ALDH6A1, ATP9A, RPL24, TAOK2, GAK, MAPT, CAND1, COASY, TPM4, APOD, DOCK9, ADAM22, EXOC7, NSF, LRRC8C, HSPA12A, B3GALT6, SV2A, SPEG, MT-CO2, CLTC, CDK16, PHLDB1, STRN, SCFD1, MTMR1, ERLIN1, PTPRS, LGALS8, IDH2, KCTD16, MAP9, RIMS4, TMOD1, MDH2, TMEM256, LRRC47, LIN7B, DYNC1I1, ADCY5, PLCB1, ACKR1, WDR20, DYNLL1, FARSA, TMEM35A, TRAPPC14, PC, TP53I11, TBC1D24, SLC7A11, SIPA1L2, KIF17, TOMM34, NDUFB6, H1-2, NAPB, EEF1B2, MVP, LCP1, HIP1, HAX1, DDRGK1, NOS1, RPL10A, AKR1C2, OCIAD2, ANXA7, RMC1, HADHA, GLS, MAPK8IP3, SEPTIN10, RPL32, MLF2, MICU3, RPL28, AIP, TUBB2A, TMOD2, MTHFD1L, IDH3G, KIF2A, MAP6D1, DDX6, ANKFY1, RIN1, KCTD12, ANKS1B, SLC4A1, HSPB1, AP3B2, DACT3, NBEA, EHD3, CC2D1A, VPS13A, MYO18A, DCUN1D3, CACNB1, CAMK2B, TNPO1, EPB41L1, DCLK1, SIRT2, ABCD2, MTCH1, GUK1, MICAL3, TIMM29, PDE8A, SH3GLB2, PDCD6IP, KIAA1549L, CA4, MPP3, GSTM3, SPECC1, VSNL1, MAP2, GRIA3, CFL1, ARL8A, MYL6B, APC, AKAP1, RPL6, WDR91, ALDOA, RAP1GAP, AP1M1, FARSB, MPO, YWHAH, PEX5, GRIN2B, TSG101, OPA3, RAB5A, ABCD3, AKR7A2, ARPC5L, BTBD17, DGKE, TMX2, GABRA3, ABLIM2, ITPR1, IQGAP1, SFPQ, RPS28, APPL2, NECAP1, BAALC, ILDR2, ACACA, ANK1, H1-4, DAAM2, ACTR2, SPATA2L, TRIO, IGSF9B, HCN1, STX6, PGAM1, NAPA, SYNPO, CYB5R3, TBK1, PALM2AKAP2, RAP2C, DES, BCR, UBE2M, STX12, VAPB, GABRB1, CCDC92, ABLIM3, SFN, NDUFA8, NSMF, RHOB, STX16, LRRTM1, LRRC73, KIF1A, NONO, NDEL1, RAB7A, TALDO1, PEBP1, HSPA9, JPH3, LAMTOR1, STXBP5, CORO1B, LRSAM1, AP1B1, RPL9, DLGAP2, SMC1A, LASP1, MAOB, FAM120A, NUMB, NIPSNAP1, VAMP2, NUDCD2, ARHGAP26, SPIRE1, DDX17, RAB5B, CDK17, SYT3, TBCD, CISD3, CALM3, SLC25A11, PCCA, TPI1, NDUFA10, TJP1, ACTN2, ACAA1, SAR1A, SPTB, CYTH3, RIC8A, ESYT2, TUSC3, PRKAR1B, ANXA1, BEGAIN, CYFIP2, ERBIN, NEBL, PLEKHA5, DNM3, ATP6V1G1, ARPC3, GNG12, EPB41, ATP6V1G2, MYO6, SH3GL3, ADAM23, IMPA1, FAM241B, KIDINS220, CASKIN1, FH, GNAL, VAPA, BCAS1, EMC8, EPB41L3, TSC22D4, ADGRB3, DDX5, NDUFA2, VAC14, LINGO1, UPF1, HSPD1, COX7A2L, RPL35, SIRPA, RPL17, KIF2C, GNAI3, SPTAN1, RPS25, GUCY1B1, HNRNPA2B1, REEP5, FKBP8, HCK, CLASP1, AARS1, DARS1, NDUFS3, MYCBP2, SLC25A6, EPB42, CALM1, SYN1, TAMM41, SRC, DNAJB1, HMOX2, FRRS1L, PABPC4, GRIN2D, PDK3, HIGD1A, TCP1, ATP5F1D, RAPH1, KPNA1, ATP12A, MARK1, RIMS2, GCN1, CCDC124, CACNA1A, CCDC93, CCT2, RGS8, DOCK4, LSAMP, JAKMIP2, HSPH1, SEC31A, GSTK1, PLLP, PTPRD, GABBR1, PPP1R12B, RAP1A, SACM1L, FAU, CAMSAP3, DNAJA2, ACO2, ENO1, SCAI, VPS52, SYBU, TMEM245, EXOC1, KCNA2, GABRB2, EEF1A2, CORO2B, SNPH, ABLIM1, BIN1, GRM3, SAMM50, PSMD7, CDH10, KCNIP4, NCKIPSD, AP2A1, ITM2C, SND1, SLC27A4, OXCT1, KBTBD11, ASTN2, GAP43, PEA15, CBR1, CORO2A, ALDH4A1, VDAC2, CASK, ITPR2, OXR1, KLC1, CDC50A, SEPTIN7, PLGRKT, NEGR1, C1QBP, PANX2, TIMM13, FMN2, PGD, PITPNM2, EPPK1, HARS2, G3BP2, GRK2, CDH4, CST3, PIP4K2A, DPM1, MCCC1, CYFIP1, ARHGAP44, ACSL6, TMEM126A, CORO1A, EXOC4, PEX11B, VARS1, CDH13, NDUFV1, PREX1, CAMK2D, WASHC4, HOMER3, SNX6, ALDH3A2, KANK2, RAPGEF6, RPS17, GNAO1, MAOA, ADGRB2, ATP5F1A, RUFY3, NDUFS1, GNB1, DCTN4, EEF1G, MAP6, USP31, MAPRE1, TLN1, FXR2, GPX1, PRODH, TRIM46, NDUFB9, IQSEC2, NDUFB4, NRXN2, NNT, CDK5, CADPS, HSPB8, UBE4A, SVIP, ABCD1, DDN, ROBO2, HCN2, RPL11, SEC61A2, STRN3, DIP2B, NEFM, YTHDC2, ADGRA1, YWHAB, ANKRD24, CLU, PRKAR2A, CTNNB1, SNX4, YARS1, RPS6, GNB2, RRAS2, CCDC47, YWHAE, MTSS2, CCT4, UBE3C, PPP1R7, RPL26, ELFN1, PFN1, COG3, COXFA4, DDOST, VAT1, SLIRP, AAK1, DNM1, UNC13B, SLC25A12, FASN, SLC25A46, CPNE6, SLAIN2, SEC61B, REPS2, MAP1LC3A, TMEM132B, INPP5A, BLVRB, CDH11, UBASH3B, CKB, GAPVD1, PALM, PLXNC1, C2CD5, PDE8B, DNM1L, USP9X, RPL23A, HDLBP, ATP6V1E1, SNX9, C1orf198, ANXA2, GDAP1L1, EXOC2, KCND2, VCL, ACSL4, OGDHL, NDUFB11, NIPSNAP2, MPP2, GNAZ, PNKD, SLC25A1, SH3GL1, CLTA, GNG3, VDAC3, CACNG2, FYN, DNAJB6, HEPACAM, STXBP3, SYNGR3, DNAJA3, IGSF21, NTM, LRRC8A, RPL7A, RAB1B, HOOK3, EEPD1, G6PD, KIAA1549, ADAM11, QDPR, TAMALIN, GABRA1, SNAP23, NRAS, FKBP4, EEA1, C2CD2L, PPP1R12A, COX5A, ALDOC, ARHGAP21, HSPA1B, NF1, KCTD8, PLXNA2, MYEF2, NDUFB10, HSDL2, DLG4, UBR4, CCT3, RGS12, DLST, DMD, WDR1, H1-3, SNTB2, PLEKHA6, S1PR1, HSP90AB1, PLPP3, HSPA1L, NDUFS2, AP1G1, RAB21, HOMER2, AP3S2, SHMT2, PURA, GDI2, ATP6V0D1, MARCKSL1, LSM11, RAB6A, WASHC5, FXR1, GPRC5B, GPC4, DECR1, XPO7, THSD7A, ACBD5, MAP2K1, KCNIP2, ANXA11, FBXO41, MAP4, CLASP2, CAMKV, RASAL1, NAT14, H1-0, MYO1E, IRGQ, ATP5PB, SYN3, CACNA1E, LARP1, AK5, CDIPT, CYCS, GNAQ, SLC2A1, CRIP2, ALYREF, C1orf21, SNX2, APOO, TXNL1, KIF3A, IQSEC1, RPS24, NDUFB7, HSPA8, EXOC6B, VPS39, NDUFS6, PTK2B, LZTS1, TMEM109, CALM2, TIMM50, ACTB, FMNL3, CPNE5, ARMC10, PLEC, GABARAPL2, CRKL, PKM, GABRA4, TRPV2, DHX15, EHD4, CLSTN1, CHTF8, GNAI1, GABRB3, ATP2B3, BAIAP2, PHACTR1, PYGM, NEFL, SCIN, VCP, NDUFA6, CD9, DDX1, RAB15, DBT, STOML2, LRRTM4, NSFL1C, RPS9, POMGNT2, NRGN, ATP6V1B2, KRIT1, ALDH1L1, BCKDK, NDUFA9, HECW2, SPHKAP, PPIB, RAP2A, TBL2, DCTN3, RFTN1, KCNAB1, DYNC1LI1, PHGDH, DOCK7, PFKP, SRPK2, RPS23, RGS20, PCDH7, SHTN1, CAMK2A, PKP4, SIPA1L1, HECW1, PRICKLE2, DNAJB5, STAT1, DHX30, CDC42, CACYBP, PEX2, ALDH16A1, COBL, PCDH1, TUFM, DIRAS2, STK39, UGP2, RHOA, LANCL2, PLXNA1, PPFIA1, PABPC1, CHMP4B, RPL8, SLC25A3, SYNCRIP, HSPA4, SH3PXD2A, FKBP1B, GNG7, SHFL, PSMB6, DNM2, PAG1, C2orf72, LRRC59, PRRT1, TPPP, NME3, MARK3, PDE1B, MAP7, FSCN1, RTN4R, SYT7, MYO1F, ARHGEF7, RAB13, BDH1, CTTN, CYTH2, SEC24C, RPL4, NT5E, CDK12, CDC42BPA, IDH3A, GSK3B, ADD2, AGL, KIAA0513, LYNX1, IQSEC3, ATP5MF, PSMD11, GRIA2, NRXN1, ARF1, PURG, WDR7, ARHGDIA, RNF11, ATIC, EIF2S1, ROCK1, STRAP, ATP8A1, INF2, MTFR1L, DYNC1I2, ELMO2, LRRTM2, ABI1, ELAVL1, DAPK1, GPM6B, NOMO1, UBE2V2, GSTO1, CTNNA2, HTT, LANCL1, ATP6V1C1, OPCML, AMPD2, DOCK3, NLGN3, SNX1, PMVK, KARS1, AGAP3, AMOT, TPM1, HSD17B8, AKAP5, RPL23, MAGI3, TUBB4B, RBM14, IPO7, CEP170, UQCRB, ADGRV1, ABHD16A, AP2A2, PDXP, SNX27, NPTX1, ATP1A4, TFAM, PGAM5, LRP1, CMAS, ALPL, SYNJ1, PPP1R1B, NDUFA13, PEX12, ACAT1, SYP, TMEM121B, CACNA2D1, L1CAM, WWP1, CCT8, DCTN2, GNL1, POR, IPO5, GPD2, CDC42BPB, GRHPR, NME1, NCDN, EPHA4, USP15, CKAP4, UBA1, ARHGEF9, ATP6AP1, AMPH, GPRIN1, NECAB2, CNTN3, FGB, AGO2, PRRC2C, DHX57, RPL21, ADGRL2, SUCLG1, KALRN, FECH, CHMP1B, RPS3A, TJP2, CTBP1, EXOC5, MPP7, EPDR1, CAPZB, ELFN2, PPP1CA, GRM5, GFAP, ACTN1, RPS15, ACYP2, EMC4, NDUFB8, MADD, EXOC3, DYNLL2, ARFGAP3, ATP6AP2, FDPS, LMNB2, HDAC11, ATL2, ATP6V1D, PI4KA, MPRIP, SRPRA, GAPDHS, FLOT2, HK1, OLA1, LONP1, ARF3, SEPTIN3, BASP1, TAGLN2, LLGL1, RPSA, COPG1, CNTN6, ABHD6, ATAD3A, LRRC57, GOLGB1, SYNGAP1, CHMP2A, PACS1, CNP, BLOC1S2, MSN, CYP46A1, NLGN2, CRAT, KRAS, CAPG, PLD3, PPFIA2, C2CD4C, ABCF3, SNTB1, THY1, ABHD12, KHDRBS1, AKR1C1, LYN, UBL4A, TRIM3, FBXO2, FMNL2, ALDH2, RPL29, GNA11, MAP1S, PPP1R9A, DNAJB2, NCAM2, TPM3, TMCO1, SLC25A31, RAB11FIP5, CEP170B, STUM, PIN1, NGEF, CACNB4, ATP6V1A, VPS4A, GLUL, PTPN11, PLCD3, LNPK, RPL13A, HADHB, KIF5B, ATP6V1F, DYNLRB2, WDR48, PAK6, DNAJC13, RELCH, ARHGAP32, NAP1L4, AHCY, NUMBL, FAM171A2, WFS1, SSR3, TUBB3, FLII, MYO5A, EFR3A, AP1S1, ARFGEF2, EEF2, FARP1, AQP4, DNAJC6, GLG1, CSNK2A2, CDC42EP4, MYO1C, PRKCA, PARP1, APOL2, MBP, KCNMA1, GPM6A, RHOT2, DCLK2, RALA, CNKSR2, RRBP1, GALNT17, KCNB1, RAB1A, LIPE, CAPN1, CSNK1E, FNBP1L, DPP6, MRAS, SGCD, FAM131B, PDE4B, CALCOCO1, PPP2R5D, PRKCB, WIPF2, PEX14, MACROD1, AGK, CCT7, CAD, RPL5, RPS20, SBF2, ZNF365, PCBP1, PTK2, CHL1, FAAH, NHERF2, COX5B, ACLY, CSNK2A1, AIFM1, ARCN1, PEX10, RPS3, TOM1L2, CACNA1B, RPL34, MTHFD1, CLCN6, SLC4A10, CA2, LRPPRC, CSRP1, ATP2A1, ARL8B, WIPF3, MLIP, YWHAG, AK1, FABP7, MLC1, DGLUCY, ARF6, WDR47, YKT6, SARM1, TUBA1A, TPP1, COX6C, TTC7B, RAB3GAP2, LDHB, FAM171B, FN3K, YTHDF1, VTI1B, PPID, CYB5R1
Column: pone.0046683.s001.xlsx-Table_S1-Appr_Gene_h
Caption: 1556 proteins of which 984 were found in triplicate and constitute the consensus mPSD (**Table S1**)  Protein Identifications and Proteomic Data. For each identified protein several identification (ID) numbers from biological databases are given. The number of total and uniquely identified peptides for each replicate is also provided. Proteins found with two or more peptides in all replicates are classified as members of the consensus mouse PSD. Human orthologues to mouse proteins are provided. Data regarding human PSD proteins is from: Bayes A et al. Nat Neurosci. 2011 Jan;14(1):19–21.(XLSX)  Click here for additional data file

Paper: PMC3465276 (part 4 of 6)
